Gene lists read by software from the paper's tables and supplementary files (Rummagene). Names were converted to human gene symbols, whatever the organism studied; row order is not kept.

Genes (46): ABCG2, ACE, ADD1, ADRB2, APOE, ATIC, CACNA1S, CES1, CFTR, CHRNA5, CPS1, CYP2A6, CYP2B6, CYP2C19, CYP2C9, CYP2D6, CYP3A4, CYP3A5, CYP4F2, DPYD, EGFR, F5, FCGR3A, G6PD, GBA1, HLA-A, HLA-B, HLA-C, HLA-DRB1, HPRT1, IFNL4, ITPA, KIF6, MTHFR, NAGS, NAT2, NUDT15, OTC, POLG, RYR1, SCN1A, SLC19A1, SLCO1B1, TPMT, UGT1A1, VKORC1
Column: fmed-09-1001876.nxml--Genes_n
Caption: top two highest rankings of evidence by the three selected PGx consortia was 50 (**Table 2**)  Pharmacogenes with satisfactory evidence of drug response associations based on CPIC, PharmGKB and DPWGABCG2ACEADD1ADRB2APOEATICCACNA1SCES1CFTRCHRNA5CPS1CYP2A6CYP2B6CYP2C9CYP2C19CYP2D6CYP3A4CYP3A5CYP4F2DPYDEGFRFCGR3AFVLGBAG6PDHLA-AHLA-BHLA-CHLA- DPB1HLA-DRB1HPRT1IFNL3 (IL28B)IFNL4ITPAKIF6MTHFRMT-RNR1NAGSNAT2NUDT15OTCPOLGRYR1SCN1ASLC19A1SLCO1B1TNF-αTPMTUGT1A1VKORC1

Paper: PMC9640910
